Paper: PMC8902443
Gene lists read by software from the paper's tables and supplementary files (Rummagene). Names were converted to human gene symbols, whatever the organism studied; row order is not kept.

Column: fcell-09-798898.nxml--Gene_symbol
Caption: CDKN2A, and NSD1 was significantly different between the low-risk group and the high-risk group (**Table 3**)  Differences in mutated genes between high and low risk groupsCountTP53TTNFAT1CDKN2AMUC16CSMD3PIK3CANOTCH1SYNE1LRP1BKMT2DPCLONSD1DNAH5USH2AFLGCASP8PKHD1L1RYR2XIRP2
Genes (20): NSD1 PKHD1L1 FAT1 KMT2D TTN XIRP2 MUC16 NOTCH1 DNAH5 PIK3CA FLG LRP1B CSMD3 SYNE1 USH2A TP53 CDKN2A CASP8 RYR2 PCLO
